Paper: PMC5649555
Source: Rummagene, which extracts columns of genes from supplementary tables. Genes are given as human symbols even where the study used another organism, and not in the table's order.

Column: ol-14-04-4557.nxml--Gene_name
Caption: the 31 genes were verified as tumor antigen candidates and termed KP-MM-1 to KP-MM-16 (**Table I**)  Malignant mesothelioma antigens identified by SEREXIFT74TMF1BRAPRPLP0CDC25BZNF429ZNF320ALS2CR11DNAJC2NUB1CCDC11ZNF93ZNF234ZNF595CCDC40ZNF85
Genes (16): BRAP, CATSPERT, CCDC40, CDC25B, CFAP53, DNAJC2, IFT74, NUB1, RPLP0, TMF1, ZNF234, ZNF320, ZNF429, ZNF595, ZNF85, ZNF93
